Paper: PMC8343574
Gene lists read by software from the paper's tables and supplementary files (Rummagene). Names were converted to human gene symbols, whatever the organism studied; row order is not kept.

Column: Supplementary_Data2.xlsx-工作表1-Unnamed_5
Caption: compared with the normal controls. In isolated cardiac defect cases, 835 DMRs were tested (**Table SVII**)  DMRs in isolated cardiac defects
Genes (703): CARM1, MOB2, EPO, CARMIL2, KRT15, LRRC8E, DENND4B, DHX30, PSMB4, CEP57, NOL8, AQP11, NADSYN1, VAV2, NPFF, PILRB, MORN3, BHLHE23, GGACT, TPSG1, TOLLIP, ARFGEF3, NKAIN4, MS4A2, ORMDL1, WASF2, PTBP2, CXorf49, ERMARD, SYNPO, MAGEE1, ZUP1, ITPRIP, CTDSPL, CCDC74A, CELF1, CDH4, RAB40C, SLC25A1, CEP57L1, TSC2, SOSTDC1, LRRIQ3, ADAMTSL1, MAN1B1, BLK, CYFIP1, MCRIP2, ZNF446, SNCA, CDC123, NOAZFP, RNF128, MEGF6, FBF1, DDX3Y, LMNTD1, SLC34A3, UBQLN2, EEF1G, KCNN3, NCF2, CPSF4L, FAM3A, BRD1, DAPK3, GGT1, AEN, ODAD1, TLK1, FUT7, CDH16, NDUFB4, OBSCN, RPS15, TFDP3, NOMO1, SIGLEC12, CPNE7, TM4SF5, LRPAP1, USF2, ANGPTL5, CELF2, TRAPPC9, CTHRC1, PCDHA13, FRMD8, NXN, NR5A1, ADGRA2, FOXP4, PORCN, BIK, WNT7B, DLGAP3, PRR15L, ATXN1, AMDHD2, DOCK1, APBA2, POLD1, WDR27, GOLGA3, AHR, EGFR, TRIM62, SCNN1D, ZNF45, MAN2C1, TAF7L, RPN2, TUBGCP6, PRDM15, KLHL33, HECTD4, WDR1, PPP2R5B, CD300LF, TFCP2L1, POM121C, TRO, ARK2N, TMSB4Y, LDLRAD4, TJP3, EDF1, ZNF71, ALDH1A3, OR2J3, PCDH1, LFNG, THOP1, ENOX1, KRABD3, TFAP4, TEX44, LRRC14B, VSIG4, CHD6, MYO16, BIN1, POLR2J3, LETM1, ATXN2L, CNGB1, ADCY2, TMIGD2, CXXC1, PPP2R2C, LAMA5, TJP2, ZNF821, SYCE2, ABR, RLF, PPP2R5A, THOC2, NUDT13, LENG1, TPP1, IL17B, TCEAL5, PKD1, CHST12, CYP2A6, ASXL2, MED20, RIN3, PLEC, TERT, PROCA1, HAGHL, FKBP10, OR1N1, RNF13, LMTK3, NDST2, ANKRD11, SEPTIN9, FBN3, SLC9D1, NIPA1, LIG1, MST1R, NECAB2, LOXHD1, OR12D2, PCDHA12, KLHL6, CYB5R3, LMF1, SOAT2, OGFOD3, OR2A25, CCL24, YEATS4, STYXL1, GPR39, BANP, ANKRD10, SLC26A3, LENG9, HBQ1, FRMD1, LY6D, ZNF227, SEC61B, CARNS1, ANKRD20A1, CAMKV, TMEM168, TMEM121, CTNNA2, PPP2R3B, FAM20C, PEX13, EPN3, MUC5B, MCM3, MTA1, ACSM6, ZSCAN22, CYP2D6, CXXC5, DOT1L, TNK2, CREBBP, CNN1, PNPLA7, HERC3, LDLR, EFR3B, HPD, AFAP1, MUC13, CSTF2, CHD5, HSPA1A, BAIAP3, ITGB7, ZNF205, ARHGAP18, OR8K1, PTDSS2, ATP5PB, MALSU1, ZNF628, HMGCS2, NRXN2, SCRIB, NECTIN4, SAPCD2, PXDN, TBC1D9B, BLM, TAF4, NUFIP1, UGT1A10, TFAP2C, TUBA3C, GET3, PLPP7, AMOT, MOSPD3, SEMA7A, PITRM1, ASMTL, PCGF5, MCC, ZNF787, PDE6B, SMIM29, STPG3, PLCB1, DCAKD, PLD6, PSMG2, PACRG, TTLL12, GPR78, SERPINE1, SHOX, CHST10, SYCP1, FCGBP, SLC25A28, ZNF346, REEP3, ARID3C, GRM4, TCEAL6, SLX9, CBFA2T3, APOBEC3B, VSTM4, SGSH, PIEZO1, LEUTX, MIS18BP1, MAP7, ZNF513, RBMY1F, C2orf66, METRNL, ARPC1A, IL10RA, TNFSF18, TBC1D14, TPPP3, PIGQ, ZNF311, IL16, RBMXL3, CD72, ENOX2, RSKR, GTPBP6, SCAMP4, CANT1, NDUFS6, GLOD4, KCNC1, ST6GALNAC4, KIAA0513, BDKRB1, SALL3, HARS2, NCLN, REXO1, SLC9A3, KRTAP3-3, ULBP3, ERC1, TMEM175, PAK4, WNK3, IRAK2, MAD1L1, XPA, PCM1, NF2, LHPP, GABRA3, SLITRK4, TAPT1, AMT, ZNF275, NTM, KIAA1210, EIF3F, CEACAM8, OR1A2, EPHB4, NLGN4Y, RAB36, SLC68A1, ZFP64, PRKAR1B, ZNF662, TNFAIP1, PNPLA8, PEX10, SLC35D3, KCNQ1, SLFNL1, DRC5, ROGDI, A3GALT2, GSTT4, CSK, ZNF862, ZAP70, ZNF697, EGFL7, CEACAM20, GNAQ, PTPRR, GALR1, ZIK1, DAB2IP, GLDC, FOXK1, MEOX1, ZNF630, ARFGAP1, ZCCHC14, FIZ1, GAL3ST1, TENM2, RPTOR, SPAST, MCF2L, SRGN, ODC1, SLC45A4, DEK, SSC5D, ITIH1, NTSR1, ADA, ATAD3A, PTPRN2, DPPA4, AIFM3, NKX6-2, PLCH2, TECR, BAX, RUNX3, PKIB, BCAT2, IGFN1, MTMR6, ATP1A3, VAMP2, HTR1F, CACNA1H, CBFA2T2, FRMD4A, PABPC1L2A, ZNRF2, ASPHD2, SAXO4, PRR29, GAMT, MAGEE2, TPCN2, CRTC1, ECHDC3, PIP5K1C, HHIPL1, MTG1, CREB3, EPAS1, UPK3BL1, TBC1D3B, RIMS3, ZNF43, ERICH1, AP3D1, CNOT12, DPPA3, EHBP1, MYO1C, CTBP1, KCNE3, UGT1A1, MSANTD1, SIGLEC7, PRXL2A, GRAMD2A, TPTE, MYG1, NHERF2, COL6A3, FAM177A1, RHBG, LAMA3, LMTK1, COMT, SEMA3G, NFKBIE, ATP2A1, TRPV1, SLC35A2, ACTG2, CCL13, H2AP, SLC22A12, HTRA3, PCDH19, APEX2, CSNK1G2, FYN, SRGAP3, PAWR, FGF12, ARAP1, KDM4B, PDE11A, LPCAT1, NRG2, MIER2, BRD3, OLFM1, TNNC2, CNTNAP1, COL5A1, ZSCAN5A, UBA5, C20orf204, COL20A1, TBXAS1, OPRK1, POMZP3, TRMT61A, NOX3, RUVBL1, LCN12, DACT2, PILRA, TGDS, DCAF4L1, ZFAT, FXN, OAZ2, CSNK1D, PACS2, ZNF717, NCF4, ARHGAP44, FHOD3, KRT33B, ZFR2, FBP2, INPP5E, SRMS, VPS28, MARCHF6, FOXO4, ZNF91, SSC4D, ARHGAP23, PHYHIP, FAM76A, CLIC3, CD160, KCNQ3, MAP7D1, ATP11A, EMILIN2, ATG4B, UNC5CL, TRAP1, PRPF6, UNKL, PAK1, ZP3, ATP9B, NDUFB11, CFAP74, KLHL30, PCDHA6, PFKL, UNC93B1, SIGLEC5, BSG, COG2, CHTF8, TPD52L2, ACSS2, PEPD, SMOC2, AOPEP, NCOR2, SEPTIN7, CASP8AP2, PFKFB1, RBP3, TMEM74B, C4orf33, SLC43A3, CFAP46, UBE2D4, DKKL1, PCDHA4, HDHD5, GPR83, TMEM181, CWC15, CLCNKA, CACNA1B, ZNF181, TRAPPC10, TAFA5, CLPTM1L, TRAF7, FOXK2, IKZF1, KLHL21, SH3PXD2A, GIP, HSD17B2, POTEB, NOS3, TRIML1, LMX1B, UQCC5, AZU1, SNRK, FXYD2, OR2G2, CAPN10, DAPK1, SACK1G, C11orf87, ZNF746, UBD, STARD13, HIPK4, EFNA2, PTPN9, SULT2A1, SS18L1, AGXT2, SLC1A7, PSMB5, FAM156B, UGT2B15, GPSM1, HSPA12B, ALG10, HACD4, ZNF557, CSHL1, SH3KBP1, APLP2, COQ9, CD209, ENTPD8, PSMG4, UST, ZNF534, ZNF251, SCRT1, SPMIP6, PSRC1, CCDC42, DNASE1L2, MASP2, MARK3, SEMA4C, GAL, SELL, BOK, VPS9D1, SYNCRIP, WDR4, RGMA, SDR9C7, CLINT1, SLC27A5, SPANXB1, CSMD1, NEURL3, GNAT1, ARSB, ZNF549, MPO, MDGA1, LUM, OR6S1, RAB20, GJC3, HGH1, LY6G5B, ARSD, MCPH1, KCNK9, SPACA7, RSPH10B2, MIB1, SOX8, CHRFAM7A, C1QTNF8, MUC5AC, WNT5B, JRK, CELSR1, TOR1AIP2, B4GALT7, GCNA, AHDC1, SNED1, SRPX, IL6, NFATC1, ZFPM1, KRT14, IL37, CHRND, ADAMTS14, ABHD18, PEX16, PJA1, TBC1D22A, FAM25G, FSD1, STAG2, OSBPL7, ZNF837, ZNF749, RANBP2, ZFP36, SLC12A7, SHH, GALNT9, ESRRB, STRBP, PIP5KL1, MLLT1, ASTL

Column: Supplementary_Data2.xlsx-工作表1-Unnamed_6
Caption: compared with the normal controls. In isolated cardiac defect cases, 835 DMRs were tested (**Table SVII**)  DMRs in isolated cardiac defects
Genes (415): SLC25A1, TMEM181, PTBP2, NEURL3, NUFIP1, UNC5CL, PTPN9, PROCA1, PKIB, MYO1C, TUBGCP6, TMIGD2, UQCC5, SIGLEC12, IL37, CEACAM8, MORN3, ZIK1, SIGLEC5, AMT, C2orf66, TNFSF18, CNOT12, GCNA, AHR, SOAT2, MED20, KRT15, POMZP3, SOX8, CD209, ROGDI, PNPLA8, TRAF7, ARID3C, HSD17B2, GIP, ZNF346, LOXHD1, HPD, CLCNKA, CELF1, UBQLN2, CHST10, PLCB1, ACSS2, NOMO1, ZNF787, STPG3, FKBP10, HMGCS2, BAX, IL10RA, ZNF628, SLC35A2, PORCN, PAWR, DLGAP3, KIAA1210, TRAP1, HERC3, ASTL, SEPTIN9, TNFAIP1, COMT, PABPC1L2A, RAB20, CTHRC1, HTR1F, HGH1, PTPRR, CCL13, CEACAM20, CYB5R3, FAM20C, APLP2, RANBP2, BDKRB1, SULT2A1, SYNCRIP, ZNF227, LAMA3, ZNF557, ZFP36, TPPP3, MAP7D1, PEX13, LMNTD1, RNF128, TRO, SH3KBP1, CACNA1H, PIEZO1, SPAST, SLC25A28, OR6S1, H2AP, ATG4B, PRXL2A, VSIG4, ARK2N, PIP5KL1, ZNF630, ZSCAN22, HARS2, SLC68A1, CHTF8, ALDH1A3, NFKBIE, CLIC3, ZNF662, CEP57L1, TEX44, KRT14, SRPX, FXYD2, HSPA12B, PSMB5, SLC22A12, ORMDL1, OR1A2, CCL24, SEC61B, CHRND, XPA, MAGEE1, ADA, PRR29, UBD, FAM177A1, APOBEC3B, EHBP1, PNPLA7, HSPA1A, LUM, IL17B, MALSU1, NCF2, MOSPD3, PILRB, TMSB4Y, ARFGEF3, MASP2, GPSM1, SEMA3G, PSMB4, NOS3, CWC15, FBP2, SPANXB1, TCEAL6, CTDSPL, SLC27A5, SSC5D, AQP11, LY6G5B, KRABD3, DEK, FGF12, ARPC1A, CTNNA2, PSMG4, TGDS, MARK3, MST1R, PCGF5, SAPCD2, SAXO4, GJC3, DPPA4, UGT1A10, RNF13, KRTAP3-3, GGT1, ZNRF2, ZNF181, SYCE2, SCNN1D, EGFL7, ITPRIP, ARHGAP18, ZNF251, AZU1, PAK1, SLC35D3, KIAA0513, ULBP3, GGACT, ATP2A1, FYN, MTA1, EEF1G, MTMR6, OAZ2, CCDC42, WASF2, CDC123, DDX3Y, MSANTD1, SPMIP6, RHBG, GAL, A3GALT2, SYCP1, KRT33B, MUC13, PIGQ, SNED1, KCNE3, TAF7L, HACD4, COG2, ECHDC3, EDF1, OR12D2, PRR15L, NR5A1, MYO16, APEX2, RBMXL3, TRIM62, KLHL33, CSTF2, RBMY1F, AGXT2, DCAF4L1, TPCN2, NCF4, ADAMTS14, TOLLIP, SLC34A3, DACT2, FOXP4, KLHL21, UGT2B15, HAGHL, GSTT4, LRRIQ3, NFATC1, PCM1, ANGPTL5, ARHGAP44, ZFR2, MS4A2, RUVBL1, GAL3ST1, LENG9, TCEAL5, TPTE, GRM4, PILRA, CDH16, MEOX1, MAGEE2, GPR83, TM4SF5, DKKL1, VAMP2, ABHD18, ZCCHC14, GLDC, ZNF91, CD300LF, ADGRA2, RLF, OR2G2, NECAB2, ZNF45, CD72, OR2A25, NRG2, PLD6, MIB1, EPAS1, C11orf87, LETM1, C20orf204, ZNF311, CEP57, ZNF837, TUBA3C, SLC9D1, SNRK, CREB3, SRMS, NDUFB11, AIFM3, AMOT, CELF2, NF2, NRXN2, LENG1, KCNQ1, LRRC14B, MIS18BP1, DPPA3, FAM76A, PACRG, PPP2R5B, TFCP2L1, LCN12, FUT7, PLEC, ZAP70, MCC, MYG1, TBXAS1, SS18L1, ZNF697, SNCA, PEX16, TNK2, PCDH19, RPS15, HBQ1, DNASE1L2, PPP2R5A, ZP3, ERMARD, WNK3, WDR4, ZSCAN5A, MARCHF6, ARSB, UBA5, SCRT1, STYXL1, FAM3A, OR1N1, SLITRK4, LIG1, NOAZFP, NOL8, FAM25G, CLINT1, SERPINE1, SLC43A3, CSHL1, THOC2, ATP5PB, ZNF717, COQ9, GNAT1, SIGLEC7, TMEM168, ACTG2, CYP2A6, TPP1, NDUFB4, CHD6, COL6A3, LEUTX, CAMKV, AEN, CAPN10, PAK4, SLC26A3, POTEB, TAPT1, NDST2, ZNF749, SRGN, TPSG1, GLOD4, TRAPPC10, IL16, ZNF275, IRAK2, ZNF549, IL6, FOXO4, TLK1, LMTK3, STARD13, ASXL2, MUC5B, GRAMD2A, RSKR, ENOX2, CD160, MCRIP2, TJP2, ITIH1, GET3, RAB36, ATXN2L, CPSF4L, BIK, ACSM6, PDE11A, TJP3, SDR9C7, NUDT13, OR8K1, ZUP1, NPFF, ZNF534, ITGB7, EPO, GPR39, ATP1A3, UBE2D4, SELL, RPN2, AOPEP, ENOX1, PFKFB1, UGT1A1, ADCY2, YEATS4, TFDP3, UPK3BL1, OSBPL7, NECTIN4, TOR1AIP2

Column: Supplementary_Data4.xlsx-工作表1-Unnamed_5
Caption: cases, the results identified global hypomethylation alteration, at a genome-wide level, with 1,186 DMRs (**Table SIX**)  DMRs in cardiac defects irrespective of whether they are isolated
Genes (961): DEPDC1B, RNF148, LAMA2, TENM2, MAP7D1, AGPAT2, MTCL2, F7, NDST4, ADARB2, SRGAP3, BPIFC, SDR16C5, CNN1, TMEM181, FIZ1, CSNK1G2, RRP7A, TFAP2C, TFCP2L1, TDRD5, CDT1, PDZD4, MYLK2, MIGA2, IRAK1, FGF19, RGS3, SACK1D, HGH1, PDE4DIP, ZSCAN5A, TBC1D3B, SLC6A19, BCR, LMTK1, PSMB4, MOGAT3, SNX29, PGLYRP4, FXN, RGS19, SLC68A1, FAM156B, AQP1, CBLN3, GOLGA8F, RSPH10B, RLF, PXDNL, TAFA5, GANAB, AZU1, SLC12A7, S100A8, MAB21L4, PSMG4, RAB36, NR1D1, C1QTNF8, MED20, IL25, CDC123, ZNF696, ENTPD8, ZNF549, TPSG1, NOMO1, GATA2, FKBP10, CCDC71, MICAL3, ARPC1A, SAPCD2, ICMT, AGBL4, SLC1A7, PIK3R2, ZFPM1, ZNF446, OR2G2, ROPN1L, SYT16, IL4, CD19, CDH22, NRXN2, GAL, NDUFS6, DCTN5, KLHL30, WFDC1, PIEZO1, ERMARD, MME, WASHC2A, CEP57L1, PER2, OR2A4, SSX3, CWC15, ARMCX6, KRTAP9-4, UBA5, KLK1, C11orf87, ZNF775, NFATC1, PIGS, NACC2, EDDM3A, CLEC17A, RAVER1, EGFR, MORN1, NUDT13, SETDB1, SORCS2, VPS9D1, COL6A3, TNFSF18, GPR78, SSC5D, CAPN11, RAB20, MCF2L, OBSCN, PPP1R27, CHRND, COMT, IL10RA, VGLL4, AGAP6, PITPNM1, SLC25A47, ZDHHC22, CUX2, CDC42SE1, CASZ1, IL17REL, NAP1L2, QTRT1, ALDH1A3, ADAP1, EYS, TECR, ADGRB1, HCN2, NCBP2, CCDC74A, TMEM175, DLGAP2, ROGDI, PLCXD1, SLC26A3, DPPA3, GTF3C5, CYRIA, PLCB1, UPK3A, NR5A1, PPARA, ARSB, MUSTN1, MAEA, NLGN4Y, IPO8, MIER2, SMOC2, NUPR1, PSMF1, MSRA, SPMIP6, FSHB, C1QA, CHD6, HES6, DEK, SCUBE1, PCIF1, PCBP4, TCEAL5, PLA2G2F, SLC25A46, GAMT, PCNX2, GNAT1, SEMA7A, CPSF4L, IHH, LAMP3, BPIFB3, ASTL, ZNF653, CEND1, SLC43A3, GGACT, DAAM2, TBXAS1, CRTAM, NCKAP5L, DUSP18, MAN1B1, TMEM8B, ZBED1, DNAH1, VAMP2, LMTK3, MOB2, CHTF8, FUOM, MARK3, CREBBP, LMAN1L, FRMD1, NXN, CEP112, SOX18, LEUTX, SLC16A3, ZNF275, APOBEC3B, RPS5, C2orf72, ETS1, IL9R, CD72, FBXO21, SPAST, AOPEP, LRRC14B, OLFM1, MTA1, DAPK1, HAT1, SNAI3, TRIML1, LAMB2, GCSAML, KLHL10, STARD13, PGLYRP2, CYB5R3, TUBGCP6, CAPN10, NOAZFP, SCAMP4, RAI1, MLLT1, RAB11B, PPP2R3B, NPFF, PABPC1L2A, BRD1, PEX10, PRAM1, POLR3H, FASN, PRRT1, KCNE3, CYP2D6, NOMO2, ESRRA, DEF8, GJC3, PTMS, KCNA1, IFI35, MAPK8IP2, UBD, RHBDL1, ODAD1, SKI, RIMS3, NOL8, SHOX, TRAT1, SLC27A3, RPN2, TAAR9, EEF1G, AACS, ETFBKMT, B3GALT6, HECTD4, WDR1, BTK, AQP11, CELSR3, SIPA1, PIP5K1C, BID, NUFIP1, LOXHD1, SLC22A12, OR1A2, LCN12, AHR, ZNF488, ELANE, KCNJ12, SIGLEC11, SCMH1, MYO9B, KDM4B, NCLN, PHLPP2, ZNF181, C19orf25, XPA, CMIP, CDK1, TNNC2, SIGLEC7, ZBTB42, TACC3, EXOC2, SMAD3, TBC1D14, CACNA1B, ITIH1, VPS18, CHKA, CSF2, UST, ZNF34, TPGS1, FCGBP, CCDC154, TRIM65, LAMA3, CTBP1, MYO1C, PPIAL4E, ZAP70, OGT, RAB40B, TRPV1, CERS3, DRD4, AMDHD2, FBP2, DYNC2I1, SRPX, POLD1, TAS2R60, ANKRD11, ZNF236, SBF1, TNK2, SCAI, MCEMP1, CLTCL1, SPMAP2, VWA1, MUC5AC, FAT1, ACP5, CBFA2T2, FOXK2, PACS2, PROKR2, TNFRSF18, USP32, PGS1, SEMA4C, KRT15, MSANTD1, MIXL1, PROC, C1orf35, SYCP1, SRMS, ZNF331, MEPCE, WDR4, THOP1, CD209, RFX2, HTRA3, EQTN, TRMT61A, FDX2, LDLR, SLC46A2, UCN, ULK3, ADGRA2, SPNS3, LPCAT1, ZBTB46, TRABD, PRKCSH, LILRA6, TRIM41, BSG, IL13, ZBTB4, PHLDA2, RAB40C, ULBP3, RFPL4A, ATAD3A, RASGEF1A, HAGHL, GRM4, CHRNA7, ENOX1, ARMC9, ADAMTS14, CBFA2T3, SNED1, ADAM8, HDHD5, SLC35F3, ORMDL1, DKKL1, PNPLA6, SS18L1, TJP3, NCF2, MS4A2, ZNF527, LMNA, KRTAP1-5, CRTC1, HIPK4, ARSD, UNC5CL, ATP2A1, PRR15L, SOBP, MZF1, ZFP64, RNF8, OBP2B, HPD, RUNX3, INPP5A, POU3F1, ZNF534, C20orf204, ERICH1, KIR3DL3, SPAG7, GALR1, LRRIQ3, GPR162, TPST2, FCHO1, SLC19A1, ZNF469, PFKFB3, SRRT, AKAP12, LCNL1, CMKLR1, CEP68, ZNF75D, NKX6-2, ADARB1, SERPINF1, LYRM4, TCEAL6, MTG1, AHRR, FAM90A1, EXD3, MATCAP1, ANKRD20A1, CNGB1, UBE2D4, PHYHIP, OGFOD3, ADCY2, ATP5PB, PFKFB1, GPIHBP1, SFPQ, SCRT1, TBC1D9B, CTAG2, FAM25G, COL9A3, TMEM185A, CLASRP, SLC30A5, TMEM18, NKAIN4, LAMA5, LZTS2, TOLLIP, SLC25A29, SPDYE6, WNT7B, CDH15, CLEC4G, FAM177A1, BEND3, PITRM1, DCUN1D4, METRNL, GALNT9, NKPD1, FDPS, KCNC1, PNPLA7, MEGF6, PPP6R2, CDH3, LCN10, AJAP1, DPYSL4, SHF, BHLHE23, GPC1, UBE2L6, GNA11, TRIM2, THBS2, ERC1, SSX2IP, APEX2, SP140, PMF1, FGFR2, SIGLEC5, POU3F4, WASHC3, BTNL3, MCRIP2, SEPTIN7, TMIGD2, EIF2B3, SPDYE1, SLC9A3, NELFA, PLK3, HGFAC, CAMK2B, RTP5, OR6S1, ANKRD10, P2RY8, ABR, MTHFSD, CXXC1, POMZP3, SLITRK4, TAS1R3, EIF3G, FAM120B, UROC1, AEN, VWA2, MST1R, CRACR2B, RPS6KA2, CCDC74B, CRB2, DCAKD, SEC16A, CXorf49, PALD1, EGFL7, YEATS4, EIF3B, FAM20C, CPNE7, RNF166, EPAS1, CASP7, BIK, CDH4, TSPAN33, GABRA3, RIMBP3C, RASGRF1, WDR27, CNP, SLC6A18, TMEM121, RALGDS, PRR35, PLEKHM1, ABCA2, IL4I1, APLP2, CHRM1, TRAF7, LUM, FAM3A, NAV3, ATG4B, TOP1MT, PDCD1, TTLL12, LMX1B, HACD4, SHC2, ZNF630, CDH26, WFDC5, CLCNKA, ZNF703, NBL1, KANK2, COL5A1, ZNF689, APOB, TINAGL1, C4orf33, TIMCC, ITGAX, KRTAP9-2, OR1N1, BLM, POM121C, VAV1, NT5C2, ZFR2, HSPA12B, PLEC, NDUFB11, CHD5, NECTIN4, ITGB7, LENG1, IL2RB, PTPRF, SOX8, TRAPPC10, SLC35B2, ZNF791, C1orf159, TAF7L, DOLPP1, PLA2G3, DAB2IP, SAMD4B, GREB1, TPTE, TERT, ATP9B, VAV2, GABBR1, FBXL8, OR2A25, AP2A2, HSD17B14, ASPHD2, GPRC5C, NECAB2, PGBD3, NFKBIE, KRTAP10-11, MUC13, CCDC172, RPL4, ZNF425, PCNT, LST1, CEACAM8, FBN3, NPTX1, BOK, MICALL2, MAPK6, CCDC134, BCAT2, FA2H, PEX16, RBMY1F, XAB2, ZNF837, SRSF6, TSC2, PILRA, HLX, SLC35D3, ADGRE1, DOT1L, CA9, LBX1, CSK, SLX9, PTDSS2, EFR3B, ZSCAN22, KRABD3, PHF21A, PSTPIP1, PFKL, CLCN7, DLGAP3, CSHL1, RHBG, C10orf90, CDK11B, AFAP1, LEKR1, LILRB5, APOC3, MUC2, FRMD8, TPPP, CEACAM5, SHANK3, ZFP37, PDE11A, HAMP, RANBP2, GUCA1A, NEURL3, VWCE, HTR1F, EIF3F, FXYD2, SEMA3G, ATP8B2, ATP11A, GPATCH1, PPP2R5B, C19orf53, FAM163B, COL1A1, ARMCX3, CARNS1, LRPAP1, IGFN1, PEX13, HECW1, PTPRR, TFDP1, KCNT1, POU2F2, SIK1, MAGEE2, GPSM1, NADSYN1, QTGAL, FNDC11, DHX30, SH3KBP1, POTEB, PTH2R, FBH1, CAMKV, GPR83, CSTF2, SPTBN5, COL6A2, UGT2B15, PSMG2, CFAP46, SACK1G, MAD1L1, MAG, CHSY1, GH2, SMPD4, RIPK4, SH3BP1, CLIP2, BPNT2, UNKL, NOTCH1, RPA1, INPP5E, NDUFS7, LMF1, MYO7B, CNTNAP1, OPN1MW, TNRC18, GALNT11, PNKP, MICB, SPANXB1, KIR3DL1, CD151, BRD9, HOXD11, FOXP4, RPS15, PLEKHA6, PIGZ, DNAAF6, VPS28, NRGN, CTDSPL, ARAP1, GCGR, SSC4D, SFMBT1, SYNPO, FER1L6, TMEM164, ADA, USP11, SNRK, MTX1, PTPRN2, DNMT3L, RSKR, TGDS, TMEM201, CHLSN, ZNF251, BRD3, CEP57, ZNF71, KCNQ2, CYTH3, PAX7, CPZ, TPM3, PTPRS, PRKCH, PKIB, FAM25A, OTOP1, ADAMTS10, BASP1, EPHX2, LIG1, MED15, SEMA4D, EGLN2, NTM, RNPEPL1, FBRSL1, PPY, TLK1, OR4A47, UQCC5, AP3D1, RECQL4, FOXK1, ODF4, CHUK, AHDC1, ATP2A3, PKD1, IER2, DENND4B, SGSH, TMEM184A, AP2A1, AIFM3, RORC, PROCA1, SHH, OR12D2, HSPBAP1, BANP, CASP14, MIS18BP1, CIBAR2, LTC4S, PJA1, EHBP1, PAK1, MKNK2, PCDH1, CBX2, SLC38A10, TSPAN17, TPPP3, DNASE1L2, JAKMIP3, MYO1F, UBA1, ZNF185, GET3, SPACA7, ENOX2, CACNA1H, ZIK1, DAPK3, RRP1, CRH, IFT140, PDZK1IP1, SLC25A1, CEACAM16, NCF4, CARM1, RHOD, ADGRA1, FRMD4A, IFRD2, SPATC1, TMEM259, NR3C1, MRM1, HDAC4, MYO7A, PPP1R13L, CRYAA, TUBA3C, COL22A1, RREB1, ALDH4A1, KCNG2, SLC34A3, ACTG2, RPTOR, MRAP, ANO8, ATP1A3, DEFB131A, STMN3, KRT3, PLCH2, ZNF232, PLEKHA7, STYXL1, GLOD4, CDC42EP2, ODC1, EPN3, ASMTL, MICA, FOXD4L5, GNG7, MARK2, PDGFA, ZNF513, UBQLN2, GGT1, SLC49A3, PIM2, SEPTIN9, SLC7A5, GPHA2, TIPE1, UBE2I, ZNF43, GTPBP6, PI16, LAS1L, IBA57, BCAR1, PLPP7, CD300LF, PSMB5, MEOX1, CDSN, TONSL, PIP5KL1, GPR61, GRAMD2A, EFNA2, SLC11A1, ZNF787, EBP, CXXC5, ZNF717, TNXB, STRBP

Column: Supplementary_Data4.xlsx-工作表1-Unnamed_6
Caption: cases, the results identified global hypomethylation alteration, at a genome-wide level, with 1,186 DMRs (**Table SIX**)  DMRs in cardiac defects irrespective of whether they are isolated
Genes (548): MS4A2, IFRD2, CHKA, SEPTIN9, KRTAP9-2, CAPN11, KRT3, UROC1, SYT16, RSPH10B, ADCY2, AEN, GTPBP6, LAMA3, HACD4, TMEM185A, NAP1L2, ATP2A1, ZNF251, FAM177A1, LMTK3, C19orf53, CD209, C11orf87, PRR15L, TRAF7, RLF, LUM, ROGDI, FAM163B, NOMO2, APEX2, MAP7D1, PSMB5, LILRA6, PNPLA7, GNAT1, LEUTX, PSMG4, LMAN1L, MCRIP2, CLCNKA, CMKLR1, ATG4B, ABR, GPATCH1, ACTG2, TMEM201, EBP, EYS, SSC5D, ZNF717, MSANTD1, RGS3, RNF8, ZNF34, ZAP70, OR1A2, SNED1, USP11, TOP1MT, NRXN2, ADAMTS10, APOC3, PPARA, XPA, HSD17B14, AOPEP, KRABD3, PER2, KRTAP1-5, C1QTNF8, CYB5R3, ITGB7, SETDB1, GJC3, COL22A1, GET3, GCSAML, LST1, CCDC71, SLC16A3, GPR61, PNPLA6, LCN10, NEURL3, RPN2, RORC, RHBDL1, CEP112, IL4I1, FBXL8, MST1R, CDK1, FBP2, SLITRK4, GPIHBP1, FAM3A, SACK1D, MSRA, TAS2R60, TINAGL1, BRD3, KRT15, TPSG1, FOXP4, GRAMD2A, EDDM3A, PLEKHM1, CSF2, ATP5PB, COL5A1, NOAZFP, CDC123, OR2G2, PLA2G3, CHRND, ASTL, NKPD1, SMPD4, DEF8, ATP8B2, TBXAS1, FNDC11, ZNF787, SLC27A3, KIR3DL1, KLHL10, BCR, BTK, UBE2L6, SRSF6, OR2A25, LENG1, FGF19, MATCAP1, SNX29, ARSB, HTR1F, PPIAL4E, TDRD5, CA9, PABPC1L2A, SLC43A3, IRAK1, KLK1, ZNF630, KRTAP10-11, CDH26, PEX13, CELSR3, COL6A3, PHLDA2, ALDH1A3, BPIFC, MEOX1, LIG1, CYRIA, TLK1, PGBD3, SPMIP6, SYCP1, GAL, TSPAN17, TAAR9, MYLK2, MEPCE, MARK2, CWC15, PTPRS, PLEKHA7, MICA, EQTN, LAMP3, POU2F2, NECTIN4, PPY, FDPS, RPS15, ENOX2, CEACAM5, LCNL1, NUPR1, C19orf25, MAGEE2, PDZK1IP1, ROPN1L, PGLYRP4, NCBP2, PLEKHA6, SAMD4B, PIP5KL1, ICMT, RFPL4A, CHD6, CHUK, SHF, NFKBIE, TRAPPC10, NR5A1, FAM90A1, SCAI, ORMDL1, SFPQ, TNFRSF18, ZSCAN5A, TIMCC, CLIP2, GLOD4, ZNF275, GPR83, CBLN3, SRMS, PGLYRP2, ULK3, LPCAT1, SOX18, SERPINF1, CSTF2, CPSF4L, SNRK, SLC34A3, ARPC1A, PDE11A, POTEB, HSPA12B, BTNL3, SCMH1, ZNF534, RPS6KA2, NPFF, SPAG7, RALGDS, HECW1, PHLPP2, SLC46A2, SLC68A1, SLC35B2, TPPP3, PRKCH, CAPN10, C20orf204, SLC49A3, SS18L1, PEX16, UGT2B15, HGH1, FER1L6, AZU1, IPO8, RPS5, SPNS3, LTC4S, ACP5, CLEC17A, PAK1, UBQLN2, PRR35, KRTAP9-4, RBMY1F, TFCP2L1, SLC22A12, GPSM1, EEF1G, LZTS2, LCN12, ARMCX3, IL2RB, SPDYE1, CD300LF, PIGS, DNMT3L, ODF4, HOXD11, EHBP1, PMF1, GRM4, FAM25A, CEND1, SIGLEC7, NCF2, TPM3, OR6S1, IL4, CLEC4G, MIXL1, FSHB, SEMA7A, NOTCH1, UBD, GPHA2, PLCB1, MIS18BP1, LRRIQ3, APOBEC3B, FAM25G, GANAB, YEATS4, WASHC3, POU3F1, SLC25A29, IFI35, ADGRE1, TPTE, FCHO1, CD72, DUSP18, BCAR1, S100A8, PTPRR, CD151, POLR3H, PROKR2, CEP57, FGFR2, CCDC134, KIR3DL3, DEK, AQP1, PIM2, RNPEPL1, GABBR1, DCTN5, UPK3A, SMAD3, TPST2, WFDC5, SLC26A3, IER2, LAMB2, ZDHHC22, CEP68, PSMB4, CCDC172, PALD1, ZNF653, ETFBKMT, SIGLEC11, SLC25A46, HAMP, SPTBN5, HAT1, SP140, TMEM18, CDC42SE1, VPS18, TNFSF18, RSKR, GGT1, CDC42EP2, STYXL1, CDSN, ZNF696, GTF3C5, DNAH1, NT5C2, NELFA, POMZP3, CHTF8, UBA1, COMT, EPAS1, ZSCAN22, FBN3, PTMS, NBL1, IL17REL, LOXHD1, TOLLIP, ITIH1, OR12D2, TSPAN33, TRAT1, FAM20C, SH3BP1, LBX1, NUDT13, TRMT61A, AP2A2, TCEAL6, TGDS, MUSTN1, TMEM121, TMEM181, PKIB, UQCC5, OPN1MW, CRH, UCN, RIMBP3C, PLCH2, LILRB5, CAMKV, SPAST, RPL4, ERMARD, UBA5, MTA1, ZNF331, CTDSPL, UBE2D4, CEACAM8, TNK2, GH2, NOL8, HSPBAP1, USP32, ULBP3, TJP3, CDH15, TMIGD2, SIGLEC5, EIF2B3, DLGAP3, MRM1, CASP14, MAPK6, COL1A1, FBH1, ENOX1, ADAMTS14, GPC1, TAF7L, CLASRP, CRTAM, OR2A4, PDE4DIP, SLC6A19, CTAG2, PPP1R27, PSMF1, CRACR2B, SEMA3G, WDR4, MIGA2, DNASE1L2, RANBP2, CBFA2T3, MYO1C, VAMP2, MICALL2, NCF4, EGFL7, MOGAT3, IL25, SLC35D3, OR1N1, NRGN, ZNF837, AHR, ESRRA, CHSY1, TCEAL5, DRD4, NUFIP1, SCRT1, WFDC1, BIK, ZIK1, OTOP1, FXYD2, DEFB131A, IL13, SAPCD2, MCEMP1, MYO7A, SLC25A1, RASGRF1, PFKFB1, SSC4D, UNC5CL, PILRA, PLK3, RNF148, MICB, TUBA3C, AQP11, RHOD, PLEC, SSX3, CEP57L1, ADA, KCNE3, MUC13, RAB36, PLA2G2F, LRRC14B, DOLPP1, SRPX, ADGRA2, SDR16C5, TMEM164, IL10RA, TMEM8B, CAMK2B, CLTCL1, VWCE, KCNA1, VAV1, SPANXB1, HPD, APLP2, NR3C1, CHRM1, STARD13, PIGZ, ATP1A3, NDUFB11, ZBED1, TIPE1, ZNF181, BPIFB3, PPP2R5B, MED20, CASP7, AIFM3, COL9A3, MARK3, ZNF232, POU3F4, OGT, VWA1, GGACT, SLC30A5, PDZD4, FDX2, VPS28, ZNF549, PCBP4, CSHL1, DKKL1, C1QA, CACNA1H, RHBG, RAB20, NOMO1, HAGHL, MTX1, HES6, TRABD, FKBP10, CCDC154, ARMCX6, SH3KBP1, C1orf35, FUOM, PROCA1, DPPA3

Column: Supplementary_Data3.xlsx-工作表1-Unnamed_5
Caption: (569 DMRs) were hypomethylated (Fig. 1). In non-isolated cardiac defects, 711 DMRs were tested (**Table SVIII**)  DMRs in non-isolated cardiac defects
Genes (605): LAMP3, SAYSD1, HSPA12B, PLEKHM1, RRP1, KCNJ6, NBL1, CPNE7, PPP2R5B, CA9, ZFP64, PPP2R3B, ELANE, PLEC, MTG1, CHD5, UQCC5, HLX, COL18A1, SNED1, TRMT61A, CSK, ALDH1A3, PFKL, PSMF1, PGLYRP4, PDE4DIP, BCAT2, TEX29, PLK3, EVPLL, PPP1R16A, SEMA3G, CNP, FSHB, KCNG4, BLM, CACNA1B, KLHL30, LZTS2, SACK1H, SS18L1, SLC35D3, MERTK, SNX21, IL2RB, GPR35, CLEC4F, SRMS, FBLN7, ST6GALNAC1, MYO7B, HERC2, TFR2, CCDC71, NCF2, TFAP2C, TPTE, CEACAM8, RASSF2, ZAP70, TOP1MT, GANAB, PTPRS, GAP43, TMEM164, VGLL4, PDGFRB, LTC4S, SBF1, PKNOX1, LAMB2, HTRA3, KCNE3, CX3CL1, PSMG4, NSMF, GPSM1, TERT, STRBP, SLC6A19, FAM163B, TRIML1, ZBED1, NELFA, ASPHD2, ERMARD, ZNF787, OR6S1, PLPP7, APLP2, CASZ1, CRACR2B, CXorf49, COPS6, RHBG, LRPAP1, PDE4C, SLITRK4, TSPAN33, ZNF275, MAPK6, CRIPTO, CD300LF, PAN2, SUSD3, EQTN, SRGAP3, CAPN10, GUCA2A, FAM156B, LCN10, HSD11B1L, MEOX1, OLFM1, RBM46, SMOC2, ATP5PB, SPAST, PKD1, VPS9D1, HAT1, CLDND1, PLEKHA6, DNASE1, PRRG1, AEN, RORC, BEND7, MST1R, RAB40C, SEMA4C, ENOX2, KLHL25, CBFA2T3, MICU3, PFKFB3, MLLT1, LCN12, CAPN11, FKBP10, WASHC3, OPN1MW, FAM25G, CLEC17A, CDH15, BIRC7, EIF3B, MAN1B1, AIFM3, DRD4, CHD6, LAMA2, MSANTD1, LEKR1, PRR20C, CRYAA, TENT4A, RORA, ADCY2, IL4, PSMB5, FAM177A1, HGH1, ODF4, FUOM, DAB2IP, TNRC18, MUC5AC, MYO1C, RUNX1T1, C19orf25, LRRC14B, AVP, TMEM121, ST14, PEX10, CT47A7, SGSH, PCNT, DPYS, TBC1D9B, UBE2I, RYR1, RENBP, DEPDC1B, APOB, MUC2, VAMP2, TMEM175, PAK1, UTS2R, ENTPD8, NEU4, KANK2, TRIM49, RNF8, CILP, CXorf65, KIAA0408, COL6A2, HDHD5, FGFR2, SEPTIN9, CHKA, TDRD5, SSX2, RAB36, THBS2, SLC16A3, TIGD3, GPR83, TINF2, ANO8, IL17RD, USF1, GPR162, TSC2, DGKZ, TNXB, TMIGD2, IGFL1, RIPK4, NCBP2, MAP2K2, PHF21A, ERICH1, CNGB1, PRDM15, SLX9, ZNF791, MARK3, FAM20C, CCDC172, CAMKV, ZNF446, MTUS2, SYT7, BTNL9, SSC4D, IP6K3, PDGFA, ENOX1, RPN2, IFI35, SMIM21, KMT5A, PIP5KL1, TRIO, NUFIP1, C10orf90, DOLPP1, MPG, WDR45, EMC10, ALS2CL, SLC25A1, SLC5A2, SPACA7, TRAT1, SPTBN5, PTH2, MISP, JAKMIP3, SART1, TAF1C, MME, EEF1G, NADSYN1, QTRT1, RNF112, NKX6-2, SRPX, ETFBKMT, FOXP4, TRPM2, KLHL21, KCNA1, KCNT1, PNPLA6, ADGRA2, TBC1D14, GPIHBP1, PIGZ, MEGF6, LCNL1, CHRND, SHISAL2A, ASZ1, DMBX1, CDK11B, ADAMTS14, RPL18A, TM7SF2, LMTK1, EGFR, OBSCN, S100A8, AGPAT2, GCSAML, ZNF181, ZNF624, PSMG2, DAGLA, HDAC4, EFNA2, RIMS3, CXCL14, TPPP3, ITGAX, RBMXL2, IL27RA, GABBR1, JSRP1, RPA1, SHCBP1, NR5A1, PRKAR1B, LPCAT1, NKAIN4, MRPL14, SOX18, PRR20A, GRM6, TRPV1, PROC, POGK, RUFY1, DLGAP3, LDLR, MCF2L, MSRA, ULBP3, YTHDF1, SRRT, CFAP45, IL10RA, CERK, PRRC2B, SPNS3, COX7B2, HELZ2, TRIM41, CASP7, ARMC9, SFPQ, SHOX, CASTOR2, DHX30, BASP1, PANK4, DENND4B, MICAL3, DLGAP2, SSC5D, TMEM8B, PPP1R27, ALDH3B2, COMT, APOC1, GABRE, VPS28, VWCE, GRM4, FAM120B, ATAD3A, FGF9, ELL, OSBPL7, PGK1, DIAPH3, MRAP, TUBGCP6, ODC1, CPSF4L, KCNJ12, NPB, CCDC13, PRKD2, GRAMD4, CBFA2T2, TAFA5, ATAD3B, CARNS1, KLHL34, NOMO1, GAL, C20orf204, PKIB, HRNR, SYNJ2, GTF3C5, IFNL3, GALR1, FLYWCH2, CCNI, MAN2B1, OR12D2, TSPAN17, AFAP1, PHLPP2, ATP9B, TMEM187, GNA11, CDK1, SLC12A7, TEX30, CARM1, FGF3, WTIP, ZNF513, NFKBIE, PACS2, HPCAL1, CRB2, GABRA3, MTCL2, ZNF71, PIK3CB, EFR3B, RPS6KA2, CLTCL1, VAV2, MIER2, RPL4, FRMD1, PRR15L, TRAPPC10, MYL10, SLC43A3, KRTAP10-3, HCN2, FAM53A, ZNF34, WNT7B, XAB2, ZPBP, ATP11A, USP20, IPO8, SEPTIN7, FXYD2, ZFR2, ARPC1A, SIGLEC7, POLD1, CDH4, PCIF1, FBP2, DKKL1, GTPBP6, FIZ1, APOL1, TPPP, AUNIP, FCGBP, CLIP2, CSF2, AMDHD2, ALDH16A1, RGS19, GARIN5B, NCF4, ZFYVE28, BPIFB3, ACP5, RNF166, PTPRN2, CENPM, CLCNKB, BANP, CYP2D6, IGFN1, GPC1, PIK3R1, NDUFV2, TM6SF2, COL5A1, APOBEC3B, ABTB1, SPMAP2, RASA4, AACS, TKTL1, ULK3, KIR3DL3, RPTOR, THOP1, CCDC74A, OR1A2, TENM2, SFMBT1, RAI1, PROKR2, MED20, SAPCD2, POTEB, CLCNKA, CTAG2, LRRC8D, GALNT9, C11orf87, GJC3, DBNDD1, GATD3, SLC27A3, TIPE1, ZNF236, LOXHD1, TNNI2, PPIL4, RMDN1, CTDSPL, ADAM11, FIMP1, KRTAP10-11, EBI3, PLEKHG5, GGT1, MAD1L1, VPS18, SLC35F3, CIBAR2, CNN1, PPP1R13L, ZNF689, LINGO3, USP32, AZU1, SLC25A29, SLC1A7, HTR1F, ATP2A1, PNPLA7, COL6A3, ABR, PSMB4, RTP5, MORN1, P2RX5, PILRA, WFDC1, C16orf90, KIFC3, NPTX1, SH3BP4, BHLHE23, SLC25A46, SPPL2B, KLK12, ZSCAN22, LMX1B, PIEZO1, MCRIP2, CREBBP, PCDHGA11, SCAMP4, IL22, FXN, BCL10, MMP15, SEMA7A, SYNPO, CEP112, ZNF837, DAPK3, PABPC1L2A, OPLAH, ACTB, KDM4B, SLC68A1, TBXAS1, CYB5R3, TMEM18, PCDH1, CHSY1, POMZP3, SMARCA4, CRTC2, CRTC1, ADGRA1, OGFOD3, PHYHIP, MAB21L4, NCKAP5L, C6orf118, BEND3, DOLK, LAMA5, LIMK2, CPZ, NFATC1, MPL, KRT85, SYK, PDZD4, PEX16, CALML4, ANKRD20A1, ROPN1L, SLC7A11, TRAF2, POLR3H, TAS1R3, PPY

Column: Supplementary_Data3.xlsx-工作表1-Unnamed_6
Caption: (569 DMRs) were hypomethylated (Fig. 1). In non-isolated cardiac defects, 711 DMRs were tested (**Table SVIII**)  DMRs in non-isolated cardiac defects
Genes (340): ZNF34, C6orf118, GPSM1, PLK3, OPN1MW, CEACAM8, CILP, SRPX, RASA4, TINF2, CHD6, FIMP1, IL17RD, TEX30, CLEC4F, RMDN1, TKTL1, MST1R, KCNA1, RASSF2, ADAM11, PPP2R5B, BTNL9, NBL1, RBM46, ABTB1, PEX16, TDRD5, ROPN1L, SHISAL2A, HSD11B1L, DLGAP3, TM7SF2, IL2RB, SS18L1, SSC5D, HSPA12B, TMEM8B, MRPL14, RPL4, CA9, SEPTIN9, PDE4C, SLC43A3, SSC4D, IL27RA, PTH2, CTDSPL, FKBP10, CX3CL1, DPYS, IGFL1, LCN12, AEN, PRR15L, IFNL3, APLP2, NSMF, PPP1R16A, POTEB, TNNI2, SSX2, PSMB5, NUFIP1, LAMB2, PILRA, PDZD4, HAT1, CASP7, FXYD2, MYL10, TRAPPC10, NELFA, ABR, NR5A1, FUOM, RHBG, DBNDD1, CCDC71, ADCY2, RPL18A, ZNF787, MERTK, MPG, AZU1, PSMB4, RNF8, MYO1C, GPIHBP1, GGT1, COL18A1, SOX18, HGH1, COX7B2, PIGZ, GPR35, ATP5PB, GUCA2A, WFDC1, BCL10, EEF1G, SLC35D3, LCN10, SLC16A3, CLDND1, AUNIP, ALDH1A3, CYB5R3, CENPM, ALS2CL, ZNF181, TMIGD2, LINGO3, TOP1MT, TSPAN33, MISP, IP6K3, SH3BP4, RORA, CDK1, AIFM3, ULK3, PHLPP2, YTHDF1, S100A8, CCDC172, PCDHGA11, GPR83, POMZP3, MAPK6, PSMG4, ODF4, FAM20C, CPZ, PROKR2, CLCNKA, DOLK, MEOX1, LRRC8D, SPAST, ERMARD, CLCNKB, GAL, NPB, SLITRK4, KRTAP10-3, IPO8, CDH15, PKNOX1, CHSY1, CEP112, PRRC2B, SLC25A1, PIK3R1, DKKL1, CT47A7, APOBEC3B, LOXHD1, DMBX1, ZAP70, RNF112, GABRE, SACK1H, IL22, ZNF275, MCRIP2, IFI35, RUFY1, ETFBKMT, TRAT1, CXorf65, FAM163B, ACP5, ENOX2, PPIL4, PPP1R27, PGLYRP4, ATP2A1, OR1A2, CAMKV, PIP5KL1, PAN2, P2RX5, NCBP2, PTPRS, SHCBP1, KRTAP10-11, CRACR2B, PAK1, SEPTIN7, CXCL14, BPIFB3, ENOX1, RENBP, CHRND, CD300LF, LIMK2, APOL1, CALML4, RORC, DOLPP1, CASTOR2, ULBP3, CAPN10, C19orf25, SAPCD2, VWCE, KIR3DL3, GABBR1, FGFR2, DRD4, UQCC5, PLEKHG5, SYK, KIAA0408, MSRA, TMEM164, MPL, TMEM18, SIGLEC7, OR6S1, FOXP4, POGK, FBP2, PSMF1, FSHB, TRIM49, SLC25A46, C11orf87, GANAB, LCNL1, CRIPTO, ZBED1, BIRC7, SLC6A19, APOC1, CSF2, KIFC3, USP32, TPTE, KCNE3, SLC68A1, POLR3H, IL4, TPPP3, UBE2I, EVPLL, IL10RA, NFKBIE, NCF2, VAMP2, SNED1, KLHL34, TSPAN17, NDUFV2, MARK3, SYT7, GALNT9, C16orf90, ASZ1, KRT85, ADGRA2, GATD3, CRTC2, WDR45, CAPN11, RPN2, SPTBN5, CLTCL1, SAYSD1, COL6A3, CBFA2T3, NOMO1, GTF3C5, RAB36, LAMP3, USF1, GTPBP6, DNASE1, LZTS2, GPC1, RBMXL2, CCDC13, EQTN, KMT5A, MED20, ARPC1A, HTR1F, ACTB, COMT, NCF4, PNPLA7, ZSCAN22, DIAPH3, GJC3, TIPE1, MICU3, SEMA3G, SPNS3, PLEC, LRRC14B, TFR2, SLC27A3, PKIB, PPY, CPSF4L, CHKA, COPS6, GAP43, PABPC1L2A, VPS18, JSRP1, PGK1, ZNF837, OR12D2, TBXAS1, FAM177A1, LTC4S, SRMS, SUSD3, MSANTD1, ADAMTS14, TMEM121, TM6SF2, GCSAML, GRM4, CFAP45, SFPQ, FAM25G, CTAG2, WASHC3, PLEKHM1, RTP5, ST6GALNAC1, SLC25A29, CLEC17A, C20orf204, PDE4DIP, EBI3, AVP
